Paper: PMC2667352
Gene lists read by software from the paper's tables and supplementary files (Rummagene). Names were converted to human gene symbols, whatever the organism studied; row order is not kept.

Column: 3328.nxml-T-Human_homolog
Caption: for significant changes was set to a log2 ratio of 2 (>3.2 S.D.; see **Table I**)  Most promising potential MAPK substrates identified from cortical culture5557-immunoprecipitated proteins identified from cortical culture were selected based on a high degree of induction upon okadaic acid treatment (log2(OA/untreated) > 2), presence of predicted MAPK phosphorylation site(s) (Scansite, medium stringency), and identification of at least two peptides by MS. For enrichment scores, an S.E. of 0 indicates that the log2 score is derived from a single quantified peptide only. The right column denotes proteins identified previously in the PSD (61). GeneID lists the NCBI gene number for the rat protein, whereas the NCBI gene name is taken from the human homolog. The full list of 410 identified proteins is provided in supplemental Table S3. LIM, Lin-11, Is1-1, Mec-3 zinc-binding domain; FERM = 4.1, Ezrin, Radixin, Moesin protein domain; PTPRF, protein tyrosine phosphatase, receptor type, f polypeptideABI1ABLIM1APBA2ARHGEF7CEP170CNKSR2aFNBP1LFRMD4AFRMD4BGAB2HCN4KIAA0284KIAA1688KIAA1731LARPMAST1NEO1PKP4aPPFIA3SNAP91SNIPaSOS1STRNUBQLN1UBQLN2UBQLN4WDR47
Genes (22): PPFIA3 HCN4 CEP295 SNAP91 APBA2 FNBP1L NEO1 CEP170B UBQLN4 ARHGEF7 UBQLN1 CEP170 STRN WDR47 ABI1 MAST1 ABLIM1 UBQLN2 FRMD4A GAB2 SOS1 FRMD4B

Column: M800233-MCP200_Supplemental_Table_S3.xls-cortical_culture_untreated_OA-Unnamed_9
Caption: [Supplemental Data]
Genes (297): EEF1A2 GIT1 KIF2C PLP1 ADD1 DENND1A MYO7B ARHGEF6 TUBB6 KIAA0408 TUBA1A GAP43 KCNC3 MAPK8 MAP2K2 ACTB PIP5K1C TPM3 ACTA1 DNPEP PPFIA2 PPP1CB ADD3 DPYSL4 GNAI2 SYN3 CSNK1E KIF5B CAMK2A VDAC2 PPP2CA BIN2 PAK1 INTU APBA2 AP2A2 RAF1 TPST1 GNB1 TUBB2A GNAI3 FNDC1 TPM2 ATP1B1 ARHGEF12 PRKAR2B KIF1B NCAM1 UBQLN4 LANCL2 WASF1 CEP170 PKP4 TRPV2 MAST1 HCN2 RPL4 TSC1 PPFIA3 MAP1B RPS3 WDR13 GABBR2 SEPTIN3 SLC25A5 MAPRE3 PRKCG ATP5F1A VAPB RWDD3 RAP1GAP2 CYTH2 NECAB1 ABLIM3 PPP2CB MAPK10 MAPK8IP1 KLC2 FNBP1L BIN1 NCDN SOS1 TUBB3 DPYSL3 KIF5A AGAP3 RPS27A NUP62 SMYD5 MAP1S PIP4K2B PPP2R2D APBA1 PABPC1 RPL3 CYTH3 ATP1A2 YWHAE ARPC2 PPP1CC CASK MAPT GABBR1 MAGI2 PPP1R9A MAST2 ABI1 HNRNPF TUBA3D GAB2 EPB41L3 EPB41L1 PPP2R2B EPB41 OSBPL9 TUBA4A POLR2C MIF HCN1 UBQLN1 RABGAP1 ATP4A SLC25A22 HSPA5 CAPZA2 RPL6 SNX2 COL1A1 ARAF MFF ARHGEF7 AP2M1 PITPNM2 DAB1 CYFIP1 GNB2 PICALM AP2A1 ITM2C KLC1 FRS2 ARHGAP26 FRMD4B VDAC3 FRMD4A MAP6 TUBB4B ATP1A3 FAM171B CAMK2G SEPTIN7 BRAF ACTC1 ACTR1A UBA52 AMPH MAP1A OSBPL11 MAP2K1 ABI2 NCKAP1 WWC1 RPL8 PABPC4 TSG101 KCNQ2 ACTG1 PRKAR2A GDA SLC25A4 DCX PPP2R1A TUBA1C TUBB HSPA8 TUBA8 ATP12A YWHAB MAPK8IP3 TPM4 GNB4 RPLP0 GNA13 MGRN1 EEF2 HSPA2 HCN4 KIF21A HSPA4 CAMKV SEPTIN6 YWHAH AP1B1 POLR2B ATP5F1C SEPTIN5 USP32 SNAP91 ATP1A1 CAMK2B RPL10A EPN1 KSR2 SUPT5H MAP2 DPYSL2 HNRNPH2 DPYSL5 TPM1 CRMP1 CEP170B EEF1A1 EPN3 MAPK9 PEX14 TUBAL3 NDEL1 GRM5 CNKSR2 RELCH CYTH1 KHDRBS1 COL1A2 PPP6C TACC2 ATP1A4 CAMK2D USP5 YWHAG NECAB2 MPP2 SRCIN1 ALB SNX1 STRN FCHO2 PPFIA1 KCTD8 KCTD16 RTN4 KIF1C CSNK1D DPYS DNA2 GNB3 NKRF MFN2 PACSIN2 VAPA GAK MOV10 GAPDH UBC CORO1C GNAO1 KCTD12 EPN2 WDR47 SFN PPP1R9B EPB41L2 TPI1 CTNND2 ACTA2 GNA12 HSPA1A ATP6V1H SLC25A6 PRKACA ACLY PAK3 ADD2 PITPNM1 YWHAZ NEO1 SYN2 FBXO42 ABLIM1 HOMER1 SPAG9 ERF GNAI1 AP2B1 OSBPL10 TNIK RUFY3 NDE1 RUFY1 PIP5K1B CEP295 KIF2A CSNK2A1 DNAJC6 UBQLN2 HSPH1 PPP1CA KATNAL2

Column: M800233-MCP200_Supplemental_Table_S4.xls-rat_brain_PSD-Unnamed_11
Caption: [Supplemental Data]
Genes (88): SDC4 PKP4 PURA SGIP1 TPM3 TUBB DLGAP4 NEFL KIAA1549 EPB41L1 MAP2 TUBB2A MAP6 HSPA1A CAMKV HSPA2 AP2A2 PLCB1 ACTG1 RRBP1 TPI1 CNKSR2 NUCLEOLIN ARC IGSF9B SYNPO SYNGAP1 ADD2 DLGAP2 TUBA8 AMPH ACTA2 CAMK2G TUBA4A PRKCG C1QBP MAP1B DDX5 PALM DPYSL3 C3 TUBA1A SYN2 ACTB AP2A1 MAGI2 HSPA5 ADD1 INA SHANK3 CRMP1 HNRNPU MAGI1 TUBA3D TUBB4B SRCIN1 MBP CTNND2 YWHAG ACTC1 RPL8 KCTD12 HSPA8 CAMK2B SLC1A3 ACTA1 CAMK2A AAK1 CAMK2D PPP1R9A MAP1A TUBB6 MPP2 TUBA1C PIP5K1C DPYSL2 DSP PPP1R9B DLG2 CNTN1 MYO7B TUBB3 DLG4 GAPDH SYN1 MAPT KIF20A GPRIN1
